Paper: PMC11595475
Gene lists read by software from the paper's tables and supplementary files (Rummagene). Names were converted to human gene symbols, whatever the organism studied; row order is not kept.

Column: life-14-01473.nxml-Table_6-Target_Gene
Genes (10): AKR1C3, AKT1, CYP19A1, EGFR, ESR1, MAPK1, MAPK3, PIK3R1, PTPN11, SRC
